Source: Rummagene, which extracts columns of genes from supplementary tables. Genes are given as human symbols even where the study used another organism, and not in the table's order.

Genes (7): CDX2 KRT7 MUC1 MUC5AC SALL4 SATB2 TTF1
Column: 12262_2021_Article_3137.nxml--Antibodies
Caption: Immunohistochemistry test confirmed the bronchial origin of the epithelium, reinforcing the BC diagnosis (Table **2**)  Immunohistochemical testsCK7TTF1NapsynAmylaseKi-67CK20CDX2MUC1MUC5ACSATB2CA-19–9SALL4

Paper: PMC8613729
